Paper: PMC6132704
Gene lists read by software from the paper's tables and supplementary files (Rummagene). Names were converted to human gene symbols, whatever the organism studied; row order is not kept.

Column: 335_2018_Article_9772.nxml--Protein
Caption: These groundbreaking discoveries (recently reviewed in (Casanova **2**)  Gene deficiencies affecting cell-mediated responses to HSV encephalitis in mice, and to other infections in humansRAG1RAG2IL2RGIGHMB2MCD8PTPRCIFNGR1IFNGR2CCR5 (32-BP DEL)
Genes (15): RAG1, CCR5, SOCS2, IL15, CXCR3, CXCL10, IL6, PTPRC, RAG2, IL10, CX3CR1, CD4, IRF9, CD8A, PTAFR
